Gene lists read by software from the paper's tables and supplementary files (Rummagene). Names were converted to human gene symbols, whatever the organism studied; row order is not kept.

Genes (49): ANKRD13D AURKB BIRC5 CCNB1 CCNE1 CDC20 CDCA3 CENPA CENPM CERS5 DDX39A GEMIN7 GSK3A H2AX JPT1 KCTD17 KIF2C MBOAT7 MCRS1 MYBL2 NR2C2AP NRM NUDT1 PAFAH1B3 PIGU PNKP PPP1R14B PRMT1 PRR19 PTTG1 RFXANK RNFT2 SAPCD2 SLC75A1 SMG9 SNRPA SNRPB SNRPD1 SNRPD2 TACC3 TMEM147 TMSB10 TOMM40 TRIM28 TROAP UBE2C UBE2S WDR62 ZNF296
Column: Table_2.docx-0-Target_Gene_Attribute
Caption: PRR19, UBE2S, and SNRPA, showed a strong positive association with PAFAH1B3 (Figure 3A and **Supplement Table 2**)  The top 50 co-expressed genes of PAFAH1B3 (LinkedOmics)  Click here for additional data file

Paper: PMC8418329
